Gene lists read by software from the paper's tables and supplementary files (Rummagene). Names were converted to human gene symbols, whatever the organism studied; row order is not kept.

Genes (1375): A2M, ABCC4, ACKR1, ACKR2, ACKR3, ACKR4, ACO1, ACTA1, ACTG1, ACVR1B, ACVR1C, ACVR2A, ACVR2B, ACVRL1, ADA2, ADAR, ADCYAP1R1, ADIPOQ, ADIPOR1, ADIPOR2, ADM, ADM2, ADRB1, ADRB2, ADRM1, AEN, AGER, AGRP, AGT, AGTR1, AGTR2, AHNAK, AIMP1, AKT1, AKT2, AKT3, ALB, AMBN, AMELX, AMH, AMHR2, ANGPT1, ANGPT4, ANGPTL1, ANGPTL2, ANGPTL3, ANGPTL4, ANGPTL5, ANGPTL6, ANGPTL7, ANOS1, ANXA6, AP3B1, APLN, APLNR, APOBEC3A, APOBEC3C, APOBEC3F, APOBEC3G, APOBEC3H, APOD, APOH, APOM, AQP9, AR, ARAF, AREG, ARG2, ARRB1, ARTN, AVP, AVPR1A, AVPR1B, AVPR2, AZGP1, AZU1, B2M, BACH2, BCL10, BCL3, BDNF, BECN1, BID, BIRC5, BLNK, BMP1, BMP10, BMP15, BMP2, BMP3, BMP4, BMP5, BMP6, BMP7, BMP8A, BMP8B, BMPR1A, BMPR1B, BMPR2, BPHL, BPI, BPIFA1, BPIFA2, BPIFA3, BPIFB1, BPIFB2, BPIFB3, BPIFB4, BPIFB6, BPIFC, BRAF, BRD8, BST2, BTC, BTK, C3, C3AR1, C5, C5AR1, C5AR2, C8G, CACYBP, CALCA, CALCB, CALCR, CALCRL, CALR, CAMP, CANX, CARD11, CASP3, CAT, CBL, CBLB, CBLC, CCK, CCL1, CCL11, CCL13, CCL14, CCL15, CCL16, CCL17, CCL18, CCL19, CCL2, CCL20, CCL21, CCL22, CCL23, CCL24, CCL25, CCL26, CCL27, CCL28, CCL3, CCL3L1, CCL3L3, CCL4, CCL4L1, CCL4L2, CCL5, CCL7, CCL8, CCN1, CCN2, CCN3, CCR1, CCR10, CCR3, CCR4, CCR5, CCR6, CCR7, CCR8, CCR9, CCRL2, CD14, CD19, CD1A, CD1B, CD1C, CD1D, CD1E, CD209, CD22, CD244, CD247, CD28, CD320, CD3D, CD3E, CD3G, CD4, CD40, CD40LG, CD48, CD70, CD72, CD74, CD79A, CD79B, CD81, CD86, CD8A, CD8B, CDC42, CDH1, CDK4, CDNF, CELA1, CER1, CETP, CGA, CGB1, CGB2, CGB3, CGB5, CGB7, CGB8, CHGA, CHGB, CHIT1, CHP1, CHP2, CHUK, CIITA, CKLF, CLCF1, CLDN4, CLEC11A, CLEC4M, CMA1, CMKLR1, CMTM1, CMTM2, CMTM3, CMTM4, CMTM5, CMTM6, CMTM7, CMTM8, CNTF, CNTFR, COLEC10, COLEC12, CORT, CR2, CRABP1, CRABP2, CREB1, CRH, CRHR1, CRHR2, CRIM1, CRIPTO, CRIPTO3, CRLF1, CRLF2, CRLF3, CRP, CSF1, CSF1R, CSF2, CSF2RA, CSF2RB, CSF3, CSF3R, CSH1, CSH2, CSHL1, CSK, CSPG5, CSRP1, CST4, CTF1, CTLA4, CTSB, CTSE, CTSG, CTSL, CTSS, CX3CL1, CX3CR1, CXCL1, CXCL10, CXCL11, CXCL12, CXCL13, CXCL14, CXCL16, CXCL17, CXCL2, CXCL3, CXCL5, CXCL6, CXCL8, CXCL9, CXCR1, CXCR2, CXCR3, CXCR4, CXCR5, CXCR6, CYBB, CYLD, CYSLTR1, CYSLTR2, DAXX, DCD, DCK, DDX17, DEFA1, DEFA1B, DEFA3, DEFA4, DEFA5, DEFA6, DEFB1, DEFB103A, DEFB103B, DEFB104A, DEFB104B, DEFB105A, DEFB105B, DEFB106A, DEFB106B, DEFB107A, DEFB107B, DEFB108B, DEFB110, DEFB112, DEFB113, DEFB114, DEFB115, DEFB116, DEFB118, DEFB119, DEFB121, DEFB123, DEFB124, DEFB125, DEFB126, DEFB127, DEFB128, DEFB129, DEFB130A, DEFB130B, DEFB131A, DEFB131B, DEFB132, DEFB134, DEFB135, DEFB136, DEFB4A, DEFB4B, DES, DHX58, DKK1, DLL4, DMBT1, DUOX1, DUOX2, EBI3, ECD, ECPAS, EDN1, EDN2, EDN3, EDNRA, EDNRB, EED, EGF, EGFR, EIF2AK2, ELANE, ELAVL1, ELN, ENDOU, ENG, EPGN, EPO, EPOR, EPPIN, ERAP1, ERAP2, EREG, ESM1, ESR1, ESR2, ESRRA, ESRRB, ESRRG, F2R, F2RL1, FABP12, FABP2, FABP3, FABP4, FABP5, FABP6, FABP7, FABP9, FAM3B, FAM3C, FAM3D, FAS, FASLG, FCER1G, FCGR2B, FCGR3A, FCGR3B, FCGRT, FCN2, FGA, FGF1, FGF10, FGF11, FGF12, FGF13, FGF14, FGF16, FGF17, FGF18, FGF19, FGF2, FGF20, FGF21, FGF22, FGF23, FGF3, FGF4, FGF5, FGF6, FGF7, FGF8, FGF9, FGFR1, FGFR2, FGFR3, FGFR4, FGFRL1, FGR, FIGNL2, FLT1, FLT3, FLT3LG, FLT4, FOS, FPR1, FPR2, FSHB, FSHR, FURIN, FYN, GAL, GALP, GALR2, GALR3, GAST, GBP2, GCG, GCGR, GDF1, GDF10, GDF11, GDF15, GDF2, GDF3, GDF5, GDF6, GDF7, GDF9, GDNF, GFAP, GH1, GH2, GHR, GHRH, GHRHR, GHRL, GHSR, GIP, GIPR, GKN1, GLP1R, GLP2R, GMFB, GMFG, GNAI1, GNLY, GNRH1, GNRH2, GNRHR, GPER1, GPHA2, GPHB5, GPI, GPR17, GPR32, GPR33, GRAP2, GRB2, GREM1, GREM2, GRK2, GRN, GRP, GSK3B, GUCA2A, GZMB, HAMP, HBEGF, HCK, HCST, HDAC1, HDGF, HDGFL3, HFE, HGF, HJV, HLA-A, HLA-B, HLA-C, HLA-DMA, HLA-DMB, HLA-DOA, HLA-DOB, HLA-DPA1, HLA-DPB1, HLA-DQA1, HLA-DQA2, HLA-DQB1, HLA-DRA, HLA-DRB1, HLA-DRB3, HLA-DRB4, HLA-DRB5, HLA-E, HLA-F, HLA-G, HMGB1, HMOX1, HNF4A, HNF4G, HRAS, HRG, HSP90AA1, HSP90AB1, HSPA1A, HSPA1B, HSPA1L, HSPA2, HSPA4, HSPA5, HSPA6, HSPA8, HTN1, HTN3, HTR1A, HTR3A, HTR3B, HTR3C, HTR3D, HTR3E, IAPP, ICAM1, ICAM2, ICOS, IDO1, IFI30, IFIH1, IFITM1, IFNA1, IFNA10, IFNA13, IFNA14, IFNA16, IFNA17, IFNA2, IFNA21, IFNA4, IFNA5, IFNA6, IFNA7, IFNA8, IFNAR1, IFNAR2, IFNB1, IFNE, IFNG, IFNGR1, IFNGR2, IFNK, IFNL1, IFNL2, IFNL3, IFNLR1, IFNW1, IGF1, IGF1R, IGF2, IGF2R, IGH, IGK, IGL, IKBKB, IKBKE, IKBKG, IL10, IL10RA, IL10RB, IL11, IL11RA, IL12A, IL12B, IL12RB1, IL12RB2, IL13, IL13RA1, IL13RA2, IL15, IL15RA, IL16, IL17A, IL17B, IL17C, IL17D, IL17F, IL17RA, IL17RB, IL17RC, IL17RD, IL17RE, IL18, IL18R1, IL18RAP, IL19, IL1A, IL1B, IL1R1, IL1R2, IL1RAP, IL1RN, IL2, IL20, IL20RA, IL20RB, IL21, IL21R, IL22, IL22RA1, IL22RA2, IL23A, IL23R, IL24, IL25, IL26, IL27, IL27RA, IL2RA, IL2RB, IL2RG, IL3, IL31, IL31RA, IL32, IL33, IL33R, IL34, IL36A, IL36B, IL36G, IL36R, IL36RN, IL37, IL38, IL3RA, IL4, IL4R, IL5, IL5RA, IL6, IL6R, IL6ST, IL7, IL7R, IL9, IL9R, ILK, INHA, INHBA, INHBB, INHBC, INHBE, INPP5D, INS, INS-IGF2, INSL3, INSL4, INSL5, INSL6, INSR, IREB2, IRF1, IRF3, IRF5, IRF7, IRF9, ISG15, ISG20, ISG20L2, ITGAL, ITGAV, ITGB2, ITK, JAG1, JAG2, JAK1, JAK2, JUN, JUND, KCNH2, KDR, KIR2DL1, KIR2DL2, KIR2DL3, KIR2DL4, KIR2DL5A, KIR2DS1, KIR2DS3, KIR2DS4, KIR2DS5, KIR3DL1, KIR3DL2, KIR3DL3, KITLG, KL, KLKB1, KLRC1, KLRC2, KLRC3, KLRC4, KLRD1, KLRK1, KNG1, KRAS, LACRT, LALBA, LANCL1, LAT, LBP, LCK, LCN1, LCN10, LCN12, LCN15, LCN2, LCN6, LCN8, LCN9, LCNL1, LCP2, LEAP2, LECT2, LEFTY1, LEFTY2, LEP, LEPR, LGMN, LGR4, LGR5, LGR6, LHB, LHCGR, LIF, LIFR, LILRB3, LIMS1, LMBR1, LMBR1L, LOC102723407, LOC102724971, LPA, LRP1, LRSAM1, LTA, LTB, LTB4R, LTB4R2, LTBP1, LTBP2, LTBP3, LTBP4, LTBR, LTF, LYN, LYZ, MALT1, MANF, MAP2K1, MAP2K2, MAP3K14, MAP3K8, MAPK1, MAPK14, MAPK3, MAPK8, MAPT, MARCO, MASP1, MASP2, MAVS, MBL2, MC1R, MC2R, MC3R, MC4R, MCHR1, MCHR2, MDK, MET, MIA, MICA, MICB, MIF, MLN, MLNR, MMP12, MMP9, MPL, MPO, MR1, MSR1, MSTN, MTNR1A, MTNR1B, MUC4, MUC5AC, MX1, MX2, MYDGF, NAMPT, NCK1, NCK2, NCOR2, NCR1, NCR2, NCR3, NDP, NDRG1, NEDD4, NENF, NEO1, NFAT5, NFATC1, NFATC2, NFATC3, NFATC4, NFKB1, NFKBIA, NFKBIB, NFKBIE, NFKBIZ, NFYA, NFYB, NFYC, NGF, NGFR, NLRX1, NMB, NMBR, NOD1, NOD2, NODAL, NOS1, NOS2, NOX1, NOX3, NOX4, NOX5, NPFF, NPPA, NPPB, NPPC, NPR1, NPR3, NPY, NR0B1, NR0B2, NR1D1, NR1D2, NR1H2, NR1H3, NR1H4, NR1I2, NR1I3, NR2C1, NR2C2, NR2E1, NR2E3, NR2F1, NR2F2, NR2F6, NR3C1, NR3C2, NR4A1, NR4A2, NR4A3, NR5A1, NR5A2, NR6A1, NRAS, NRG1, NRG2, NRG3, NRG4, NRP1, NRP2, NRTN, NTF3, NTF4, NTS, NUDT6, OAS1, OASL, OBP2A, OBP2B, OGFR, OGN, OLR1, OPRD1, OPRK1, OPRL1, OPRM1, ORM1, ORM2, OSGIN1, OSM, OSMR, OSTN, OXT, OXTR, PAEP, PAK1, PAK2, PAK3, PAK4, PAK5, PAK6, PCSK1, PCSK2, PDCD1, PDF, PDGFA, PDGFB, PDGFC, PDGFD, PDGFRA, PDGFRB, PDGFRL, PDIA2, PDIA3, PDK1, PDYN, PENK, PF4, PF4V1, PGC, PGF, PGLYRP1, PGLYRP2, PGLYRP3, PGLYRP4, PGR, PGRMC2, PI15, PI3, PIK3CA, PIK3CB, PIK3CD, PIK3CG, PIK3R1, PIK3R2, PIK3R3, PIK3R5, PLA2G2A, PLAAT4, PLAU, PLAUR, PLCG1, PLCG2, PLSCR1, PLTP, PLXNA1, PLXNA2, PLXNA3, PLXNA4, PLXNB1, PLXNB2, PLXNB3, PLXNC1, PLXND1, PMCH, PML, PMP2, PNOC, POMC, PPARA, PPARD, PPARG, PPBP, PPIA, PPP3CA, PPP3CB, PPP3CC, PPP3R1, PPP3R2, PPP4C, PPY, PRDX1, PRDX2, PRF1, PRKCA, PRKCB, PRKCG, PRKCQ, PRL, PRLH, PRLHR, PRLR, PROC, PROCR, PROK1, PROK2, PRTN3, PSMB8, PSMC1, PSMC2, PSMC3, PSMC4, PSMC5, PSMC6, PSMD1, PSMD10, PSMD11, PSMD13, PSMD14, PSMD2, PSMD3, PSMD4, PSMD5, PSMD6, PSMD7, PSMD8, PSME1, PSME2, PSME3, PSPN, PTAFR, PTGDR, PTGDR2, PTGDS, PTGER1, PTGER2, PTGER3, PTGER4, PTGFR, PTGS2, PTH, PTH1R, PTH2, PTH2R, PTHLH, PTK2, PTK2B, PTN, PTPN11, PTPN6, PTPRC, PTX3, PYY, QRFP, R3HDML, RABEP1, RABEP2, RAC1, RAC2, RAC3, RAET1E, RAET1G, RAET1L, RAF1, RARA, RARB, RARG, RASGRP1, RASGRP3, RBP1, RBP2, RBP4, RBP5, RBP7, REG1A, REG3G, RELA, RELB, RETN, RETNLB, RFX5, RFXANK, RFXAP, RHOA, RIGI, RLN1, RLN2, RLN3, RNASE2, RNASE3, RNASE7, RNASEL, ROBO1, ROBO2, ROBO3, RORA, RORB, RORC, RSAD2, RXFP1, RXFP2, RXFP3, RXRA, RXRB, RXRG, S100A1, S100A10, S100A11, S100A12, S100A13, S100A14, S100A16, S100A2, S100A3, S100A5, S100A6, S100A7, S100A7A, S100A8, S100A9, S100B, S100G, S100P, S100Z, S1PR1, S1PR2, SAA1, SAA2, SBDS, SCG2, SCGB3A1, SCT, SCTR, SDC1, SDC2, SDC3, SDC4, SECTM1, SEM1, SEMA3A, SEMA3B, SEMA3C, SEMA3D, SEMA3E, SEMA3F, SEMA3G, SEMA4A, SEMA4B, SEMA4C, SEMA4D, SEMA4F, SEMA4G, SEMA5A, SEMA5B, SEMA6A, SEMA6B, SEMA6C, SEMA6D, SEMA7A, SEMG1, SEMG2, SEPTIN7, SERPINA3, SERPIND1, SFTPA1, SFTPA2, SFTPD, SH2D1A, SH2D1B, SH3BP2, SHC1, SHC2, SHC3, SHC4, SKIC2, SLC10A2, SLC11A1, SLC22A17, SLC29A3, SLC40A1, SLIT1, SLIT2, SLPI, SLURP1, SOCS1, SOCS3, SOD1, SORT1, SOS1, SOS2, SP1, SPAG11A, SPAG11B, SPINK5, SPP1, SRC, SST, SSTR1, SSTR2, SSTR5, STAB2, STAT1, STAT3, STC1, STC2, STING1, SYK, SYTL1, TAC1, TACR1, TAFA1, TAFA2, TAFA3, TAFA4, TAFA5, TANK, TAP1, TAP2, TAPBP, TAPBPL, TBK1, TCF7L2, TCHHL1, TEC, TEK, TFR2, TFRC, TG, TGFA, TGFB1, TGFB2, TGFB3, TGFBR1, TGFBR2, TGFBR3, THBS1, THPO, THRA, THRB, TIE1, TINAGL1, TK2, TKFC, TLR1, TLR2, TLR3, TLR4, TLR7, TLR8, TMPRSS6, TMSB10, TMSB15A, TMSB15B, TMSB4X, TMSB4Y, TNC, TNF, TNFAIP3, TNFRSF10A, TNFRSF10B, TNFRSF10C, TNFRSF10D, TNFRSF11A, TNFRSF11B, TNFRSF12A, TNFRSF13B, TNFRSF13C, TNFRSF14, TNFRSF17, TNFRSF18, TNFRSF19, TNFRSF1A, TNFRSF1B, TNFRSF21, TNFRSF25, TNFRSF4, TNFRSF6B, TNFRSF8, TNFRSF9, TNFSF10, TNFSF11, TNFSF12, TNFSF13, TNFSF13B, TNFSF14, TNFSF15, TNFSF18, TNFSF4, TNFSF8, TNFSF9, TOR2A, TPM2, TPT1, TRAF3, TRH, TRHR, TRIM22, TRIM27, TRIM5, TRPC4AP, TSHB, TSHR, TSLP, TUBB3, TXK, TXLNA, TYK2, TYMP, TYROBP, UBR1, UBXN1, UCN, UCN2, UCN3, ULBP1, ULBP2, ULBP3, UMODL1, UNC93B1, UTS2, UTS2B, VAV1, VAV2, VAV3, VCAM1, VDR, VEGFA, VEGFB, VEGFC, VEGFD, VGF, VIM, VIP, VIPR1, VIPR2, VTN, WFDC2, WFIKKN1, WNT5A, XCL1, XCL2, XCR1, ZAP70, ZC3HAV1, ZC3HAV1L, ZYX
Column: Table_1.xlsx-Sheet1-Symbol
Caption: of immune-related genes (IRGs), which included 1793 genes in total (Details are shown in **Supplementary File 1**)  Click here for additional data file

Genes (5): EGF, GAPDH, NODAL, NR2F2, NRP2
Column: Table_4.docx-0-RNA
Caption: of candidate genes (NRP2, EGF, NODAL, and NR2F2) was based on the formula 2^-ΔΔCt. **Supplementary File 4**  Click here for additional data file

Paper: PMC9510599
